Gene lists read by software from the paper's tables and supplementary files (Rummagene). Names were converted to human gene symbols, whatever the organism studied; row order is not kept.

Genes (100): ATP5IF1 ATP5MC1 ATP5MC3 CCT6A COX5A EEF1A1 EEF1B2 FAM178B FTH1 GAPDH GLRX H2AZ1 H4C3 HMGA1 HMGB1 HMGN1 HNRNPA1 HSP90AA1 HSP90AB1 HSPA8 HSPD1 HSPE1 KCNH2 MT-CO2 MT-ND5 NACA NOP10 NPM1 NUCLEOLIN PCLAF PPIA PRELID1 PTMA RACK1 RAN RANBP1 REXO2 RPL10 RPL10A RPL11 RPL12 RPL13 RPL13A RPL14 RPL15 RPL18A RPL19 RPL22L1 RPL23 RPL23A RPL24 RPL26 RPL27 RPL27A RPL29 RPL3 RPL36 RPL37 RPL37A RPL4 RPL41 RPL5 RPL6 RPL7 RPL7A RPL8 RPL9 RPLP0 RPLP1 RPS12 RPS13 RPS14 RPS16 RPS17 RPS18 RPS19 RPS2 RPS20 RPS21 RPS23 RPS24 RPS26 RPS27A RPS28 RPS3 RPS3A RPS4X RPS5 RPS6 RPS7 RPS8 RPS9 RPSA S100A4 S100A6 SERBP1 SLC25A3 SNRPE SYNGR1 TMEM14C
Column: 13059_2021_2590_MOESM7_ESM.xlsx-Stage1-GeneName
Caption: S9 c,d and overlapped strongly with differentially expressed genes found after subclustering (see Table S**3**)  Additional file 7: Table S3 Results of differential expression tests for BMNC data

Genes (99): ACTG1 ATP5MC2 BTF3 EEF1A1 EEF1B2 EEF2 EIF3E GAPDH HINT1 HMGN1 HNRNPA1 HSP90AB1 LDHB MIF MYC NAA38 NACA NOP53 NPM1 PFN1 PRSS57 PTMA RACK1 RPL10 RPL10A RPL11 RPL12 RPL13 RPL13A RPL14 RPL15 RPL18 RPL18A RPL19 RPL22 RPL23 RPL23A RPL24 RPL26 RPL27 RPL27A RPL28 RPL29 RPL3 RPL30 RPL31 RPL32 RPL34 RPL35 RPL35A RPL36 RPL37 RPL37A RPL38 RPL39 RPL4 RPL41 RPL5 RPL6 RPL7 RPL7A RPL8 RPL9 RPLP0 RPLP1 RPS11 RPS12 RPS13 RPS14 RPS15 RPS15A RPS16 RPS17 RPS18 RPS19 RPS2 RPS20 RPS21 RPS23 RPS24 RPS25 RPS27 RPS27A RPS28 RPS29 RPS3 RPS3A RPS4X RPS5 RPS6 RPS7 RPS8 RPS9 RPSA SET SLC25A6 SOX4 STMN1 TMSB10
Column: 13059_2021_2590_MOESM7_ESM.xlsx-Stage2a-GeneName
Caption: S9 c,d and overlapped strongly with differentially expressed genes found after subclustering (see Table S**3**)  Additional file 7: Table S3 Results of differential expression tests for BMNC data

Genes (100): ABCB10 ACKR1 AHSP AK1 ALAS2 ANP32E AQP1 ARL6IP1 ASPM BIRC5 BLVRB BSG C21orf58 CA1 CA2 CA3 CALM2 CALM3 CAT CCNB2 CCND3 CD36 CDK1 CENPF CPOX CR1L CTSE CTSL DLGAP5 DMTN EIF2AK1 EPB42 FECH GCLM GUK1 GYPA GYPB GYPC GYPE H1-0 H3-3A H4C3 HAGH HBA1 HBA2 HBB HBD HBM HEMGN HMBS HMGB2 HMGN2 HMMR HTRA2 LBR LGALS3 MAP2K3 MGST3 MIMS2 MINPP1 MKI67 MYL4 NUSAP1 OAT PET100 PRDX2 PTMS PTTG1 RAD23A RBX1 RFESD RGCC RHAG RHCE RHD RRM2 SELENBP1 SLC25A37 SLC25A39 SLC2A1 SLC4A1 SMC4 SMIM1 SNCA SOX6 SPTA1 STOM TESC TFDP1 TFRC TLCD4 TOP2A TSPO2 TUBA1B TUBB TUBB4B TUBG1 UBE2T UCP2 UROD
Column: 13059_2021_2590_MOESM7_ESM.xlsx-Stage2b-GeneName
Caption: S9 c,d and overlapped strongly with differentially expressed genes found after subclustering (see Table S**3**)  Additional file 7: Table S3 Results of differential expression tests for BMNC data

Genes (95): ACSL6 AHSP AKAP8L ALAS2 ANXA1 ARG1 ARL4A BCL2L1 BNIP3L BPGM BSG BTG1 C1orf162 CCL5 CCNDBP1 CD3D CD3E CD3G CD48 CD52 CFP CORO1A COTL1 CPEB4 CTSS CYBA CYBB DCAF12 EMC3 EVI2B FAXDC2 FCN1 FLCN FOS FRMD4A FYB1 GABARAPL2 GPCPD1 GYPA GYPB HBA1 HBA2 HBB HBD HBM HCST HLA-A IFIT1B IL32 ITGB2 KLRB1 KRT1 LGALS1 LGALS2 LGALS3 LTB LYZ MARCHF2 MKRN1 MNDA MS4A6A NCOA4 NCOR2 PDZK1IP1 PIM1 RBM38 RNF10 RNF11 S100A10 S100A11 S100A12 S100A8 S100A9 SEC62 SELENBP1 SELL SERPINA1 SH3BGRL3 SLC25A37 SLC2A1 SLC4A1 SNCA STOM TBCEL TERF2IP TMCC2 TMSB4X TNRC6B TRIM58 TSPO2 TYROBP UBB UBE2H VCAN XPO7
Column: 13059_2021_2590_MOESM7_ESM.xlsx-Stage3-GeneName
Caption: S9 c,d and overlapped strongly with differentially expressed genes found after subclustering (see Table S**3**)  Additional file 7: Table S3 Results of differential expression tests for BMNC data

Genes (100): ADISSP AIF1 ANXA1 ANXA2 ANXA5 AP2S1 APLP2 AREG ARPC1B BLVRB C1orf162 CAPN2 CASP1 CAST CD48 CD63 CEBPB CEBPD CFD CFP CLEC10A COTL1 CPVL CST3 CSTA CSTB CTSH CTSS DDX21 DUSP23 EFHD2 EMP3 ENHO ENO1 FCER1A FCER1G FCN1 FGL2 FGR FLNA FOS FTL GLIPR1 GLIPR2 GRN GSTP1 HLA-DPA1 HLA-DPB1 HLA-DQA1 HLA-DQB1 HLA-DRA HLA-DRB1 HLA-DRB5 IGFBP7 IGSF6 ITGB2 JUNB KCTD12 LGALS1 LST1 LY86 LYZ MGST1 MNDA MRPL33 NAA38 PKM PLBD1 PPA1 PPT1 PRELID1 PSAP RAB31 RAB32 RBPJ RETN RNASE2 RNH1 RPL8 S100A10 S100A11 S100A4 S100A6 S100A8 S100A9 SAMHD1 SH3BGRL3 SPI1 SRGN TIMP1 TKT TMSB10 TMSB4X TNFSF13B TPI1 TSPO TYMP TYROBP VCAN VSIR
Column: 13059_2021_2590_MOESM7_ESM.xlsx-cDC_progenitors-GeneName
Caption: S9 c,d and overlapped strongly with differentially expressed genes found after subclustering (see Table S**3**)  Additional file 7: Table S3 Results of differential expression tests for BMNC data

Genes (95): ADA ALOX5AP APEX1 APP ARMH1 BCL11A BLNK C12orf57 C12orf75 CARHSP1 CCDC50 CD164 CD47 CDK1 CDKN2D CFAP119 CHST12 CIRBP CKS1B CXXC5 DCK DDAH2 DNAJC1 DSTN DUT ERCC1 ERP29 GLUL H4C3 HERPUD1 HMGA1 HMGB1 HMGB2 HMGN2 HNRNPA0 IDH2 IDH3A IGLL1 IQGAP2 IRF7 IRF8 ITM2C JCHAIN LAIR1 LILRA4 MAPKAPK2 MARCKSL1 MZB1 NIBAN3 NREP NUCB2 NUCKS1 NUSAP1 OCIAD2 ODC1 OPN3 PCLAF PLAC8 PLD4 PLEK PLP2 PPP1R14B PTPRS RAC2 RBBP4 RNASEH2B SCT SEC61B SEC61G SEL1L3 SEPTIN6 SHD SMC4 SOX4 SPCS1 SPIB SRP14 SSR2 STMN1 SUMO2 SVIP TCF4 TMED10 TOP2A TSPAN13 TTC3 TUBB TYMS UBB UBE2C UBE2J1 UGCG UHRF1 VAMP8 ZWINT
Column: 13059_2021_2590_MOESM7_ESM.xlsx-pDC_progenitors-GeneName
Caption: S9 c,d and overlapped strongly with differentially expressed genes found after subclustering (see Table S**3**)  Additional file 7: Table S3 Results of differential expression tests for BMNC data

Genes (95): ACTB ACTG1 AGR2 AHI1 AKAP12 AKIRIN1 ALDH1A1 AQP2 AQP3 ARL4C ATF3 ATP1B3 BCAM BEX3 CALB1 CALR CCN1 CCN2 CD24 CDH16 CDK2AP2 CFL1 CLDN3 CLU CNKSR3 CNN3 COX17 COXFA4 CREM EFNB2 EID1 EIF1B ELOB ENO1 EPCAM FCGRT GNG11 H3-3B HES4 HINT1 HMGB1 HMGN1 HMGN2 HNRNPA0 HNRNPA1 HSPA5 IGFBP7 ITM2C JUND KLF6 KRT18 LDHA LMNA LMO4 MAFF MAL MARCKSL1 MDK MEST MMP7 MYH10 NAP1L1 NECTIN2 NREP PEBP1 PHPT1 PRPS2 PTGER1 PTMA S100A10 S100A13 SBSPON SCIN SDF2L1 SELENOK SF1 SIVA1 SLC25A5 SNRPN SOX4 STC1 STMN1 SUMO2 TMSB4X TNFRSF12A TPM1 TPM4 TSC22D1 TUBA1A TUBA1B TUBB TUBB2B VIM WFDC2 ZNF44
Column: 13059_2021_2590_MOESM8_ESM.xlsx-UBCD-GeneName
Caption: and CAV2, which were among the top differentially expressed genes in this subcluster (Table S**4**)  Additional file 8: Table S4 Results of differential expression tests for kidney data

Genes (97): ADH1C ADIRF AGR3 AKR1C2 ARPC2 B2M BAG1 BBLN CAPS CD47 CD9 CISD3 COMT CSTB DHRS2 DNAJB1 EHF ELF3 EMP2 FABP5 FAM3B FBLN1 FBP1 FTH1 FTL FXYD3 GDF15 GLTP GNL3 GPR160 GSTM5 HLA-C HMGCS2 HPGD HSPA6 ID1 IDH1 IGF2 JUNB KRT19 KRT7 LEAP2 LGALS3 MGST2 MSMO1 MT-ATP6 MT-CYB MT-ND2 MT-ND3 MT-ND4 NECTIN4 ODC1 PABPC1 PDLIM1 PERP PMAIP1 PSCA PVALB RALBP1 RGS16 RHOB RPL12 RPL23A RPL30 RPL31 RPL34 RPL36 RPL36A RPL37 RPL37A RPLP1 RPS14 RPS18 RPS24 RPS6 RTN4 S100A11 S100A2 S100A4 S100A6 S100P SAT1 SELENOW SHROOM1 SMIM22 SNCG SPINK1 SQLE TACSTD2 TMEM97 UCP2 UPK1A UPK2 UQCRQ VAMP8 VSIG2 ZFAND2A
Column: 13059_2021_2590_MOESM8_ESM.xlsx-Urothelial_cells-GeneName
Caption: and CAV2, which were among the top differentially expressed genes in this subcluster (Table S**4**)  Additional file 8: Table S4 Results of differential expression tests for kidney data

Genes (100): AKR1A1 ALDH1A1 ALDH6A1 APEX1 APOM ARGLU1 ARL4C ATP5MC3 BEX1 BMP4 BTF3 C1QTNF3 CA2 CA4 CADM1 CCNB1IP1 CD24 CDH6 CLEC18A COA1 COTL1 CSRP2 DACH1 DBI DDAH2 DDX10 DDX46 DPP4 EEF1B2 EMX2 FARP1 GAPDH GLOD4 GLYATL1 GPC3 GRIN2A H3-3A HMGB1 HNRNPA1 HNRNPA2B1 HNRNPA3 HNRNPC HNRNPD HNRNPM HSPD1 IFITM3 IGFBP2 IGFBP4 LAPTM4B LDHB LHX1 LUC7L3 MARCKSL1 MDH1 MDK MRPL32 MYC NAP1L1 NIPSNAP1 NONO NR2F1 NUCKS1 ORC4 PARP1 PAX2 PCSK1N PEG10 PODXL2 PPA1 PPP1R16A PSMA2 PSMA4 PTMA QPRT RBM3 RBP1 RCN2 RIDA RPL27A RPL35A RPL37 RPL5 RPS11 RPS19 RPS2 RPS7 SERBP1 SERPINF1 SET SINHCAF SLC37A4 SNRPF SOX4 STMN1 THRAP3 UBE2V2 UQCRH VCAN XRN2 YWHAB
Column: 13059_2021_2590_MOESM8_ESM.xlsx-SSBpr-GeneName
Caption: and CAV2, which were among the top differentially expressed genes in this subcluster (Table S**4**)  Additional file 8: Table S4 Results of differential expression tests for kidney data

Genes (99): ADAMTS1 AKAP12 ANXA2 APOA1 ARF6 ARID5B ATF3 ATP5IF1 BCAM BKGD BTG1 BTG2 C1QTNF12 CAV1 CAV2 CCN1 CCN2 CEBPD CITED2 CLDN1 CLDN3 CLTA CNKSR3 DNAJB1 DNAJB9 DUSP1 EIF3M ERP27 EVA1B FOSB GADD45A GPC3 GPX3 GULP1 H3-3B HCFC1R1 HERPUD1 HMGN3 HSPA1A HSPA5 ID2 ID4 IGF2 IGFBP2 IGFBP4 IGFBP7 IRF1 JUNB JUND KLF4 KLF6 KLK6 LEPROT LGALS2 LMNA LY6E MEST MT-ND3 MXRA8 MYL6 MYL9 MZT2B NDUFB2 NID2 NRP2 PALLD PDZK1IP1 PLAT PNRC1 PPP1R15A RERG RGS10 RHEB RHOB RHOBTB3 RPS27L S100A13 SELENOK SELENOP SNCA SPARC SPATS2L SPOCK2 STAT1 TGIF1 TMEM178A TNFRSF12A TNNI1 TPM1 TPT1 TSPAN12 UGCG VIM VMP1 WT1 XBP1 YBX3 ZFP36L1 ZNF331
Column: 13059_2021_2590_MOESM8_ESM.xlsx-Developing_PECs-GeneName
Caption: and CAV2, which were among the top differentially expressed genes in this subcluster (Table S**4**)  Additional file 8: Table S4 Results of differential expression tests for kidney data

Genes (96): ALDOA ANAPC16 ATF4 ATP6V0B ATP6V0E1 ATP6V1F BTG1 C12orf75 CA12 CARMIL1 CD24 CIRBP CKB CLDN19 CLDN3 CLDN4 COX7A2 CRYAB CYCS CYP27A1 CYSTM1 DDIT3 DMKN DNAJB1 DSTN DYNC2LI1 DYNLL1 EDIL3 EFNA1 EGR1 EIF1 FOSB FTH1 FXYD2 GAPDH GMDS GSTM3 HERPUD1 HMGA1 HNMT HOOK2 HOXA10 HOXD8 HSPA5 IMMP1L IRX3 KRT10 KRT19 LITAF LMNA MAL MAP1LC3B MCL1 MGLL MINDY2 MLF1 MPC2 MRPL12 MSRB1 MT-ATP6 MT-CO1 MT-ND5 MYL6 NPC2 ODC1 PDXK PERP PPDPF PPP1R15A PRDX5 PRSS8 PTGER2 RAB25 S100A10 S100A11 S100A14 S100A6 SAP18 SAT1 SDF2L1 SERTAD1 SFT2D1 SLC6A13 SMS SPINT2 SPP1 SSR4 TACSTD2 THSD4 TPI1 UBC UBL5 UQCR10 VAMP8 WNT7B ZNF44
Column: 13059_2021_2590_MOESM8_ESM.xlsx-Distal_cells_misclassified-GeneName
Caption: and CAV2, which were among the top differentially expressed genes in this subcluster (Table S**4**)  Additional file 8: Table S4 Results of differential expression tests for kidney data

Genes (99): ACTA2 ACTB ACTG1 ARL4A C12orf57 C15orf40 CADM1 CALD1 CCDC80 CDC42EP3 CEBPB CFI CNN2 COL8A1 CSRP1 CXCL12 CYP1B1 DAAM1 DHRS3 DKK1 DNAJB6 DPP6 EMCN FAM89A FGF7 FHL2 FMNL2 FMOD FST FTL GLIPR1 GNAS GPC3 H3-3B HIC1 HLA-E HMGN3 HNRNPA1 HOXC6 HSD17B11 ID1 IFITM3 IGF2 ITGA4 ITM2A ITPRID2 LDB2 LEPROT LIMA1 MAFF MCL1 MECOM MED6 MEIS2 MEST NACA NANS NDNF NPM1 NPR3 NPW NR2F1 NTRK2 NTRK3 NUDT9 OLFML3 PCOLCE PDE1A PEG3 PKDCC PNRC1 POSTN PPP1R15A RARRES2 RGCC RPL10 RPL13A RPS14 RPS27A RSPO3 RSU1 SEC61G SELENOM SERTAD1 SHISA3 SIGLEC11 SMIM26 SNAI2 TAGLN THSD7A TMA16 TMSB4X TPBG TPM2 TPM4 UBC UBE2E3 ZFP36 ZYX
Column: 13059_2021_2590_MOESM8_ESM.xlsx-Cortical_IC-GeneName
Caption: and CAV2, which were among the top differentially expressed genes in this subcluster (Table S**4**)  Additional file 8: Table S4 Results of differential expression tests for kidney data

Genes (99): ACTG1 AGTR2 AKAP12 ALX1 ANGPT1 ANXA2 APCDD1 ARHGAP29 ARLN ATP2B1 B2M BASP1 C7 CCBE1 CDC42EP5 CDH11 CDKN1C CHODL CLDN11 CLMP CNN2 COL1A1 COL1A2 COL3A1 COL6A3 COLEC12 CPE CTSC CYP1B1 DCN DLC1 DSTN EDNRB EMILIN1 FBLN5 FLRT2 GPC3 GRID2 GUCY1A1 HOXA10 HSD17B2 ID2 ID3 IGFBP2 IGFBP5 IGFBP7 ISG15 LBH LGALS1 LTBP4 LUM MARCKS MDFI MFAP4 MMP2 MOXD1 MYL9 MYLK NKAIN4 NRP2 NTM OGN OLFML3 PCDH18 PCOLCE PDGFRA PDLIM2 PFN2 PLAC9 PLAT PLK2 PLPP1 PMP22 PNRC1 POLR1D PRSS23 PTN RAB13 RARRES1 RPS25 S100A6 SERPINE2 SFRP1 SH3BGRL SLC40A1 SPARC SSR3 SULT1E1 SYT1 TCF21 TGFBI TMSB4X TMX4 TNC TPD52L1 TSHZ2 TXN VCAN ZEB2
Column: 13059_2021_2590_MOESM8_ESM.xlsx-Medullary_pelvic_IC-GeneName
Caption: and CAV2, which were among the top differentially expressed genes in this subcluster (Table S**4**)  Additional file 8: Table S4 Results of differential expression tests for kidney data

Genes (96): A2M ABCG2 ACTA2 ADAMTS10 ANGPT2 APOE ARL5A ATP5F1E BGN C11orf96 CALD1 CASP4 CBLN2 CCDC121 CCND1 CMTR1 CNN3 COX4I2 COXFA4L2 CPE CPNE5 CXXC5 EBF1 EEIG2 EFNB2 ESAM FBXO45 FRZB GAPDH GATA3 GEM GNAS GUCY1A1 HES4 HOPX HSPB1 ID1 ID3 IGFBP7 ISYNA1 KCNE4 LDLRAP1 LHFPL6 LMNA MAN1C1 MAP3K3 MCAM MEF2C MGP MGST3 MT2A MTERF1 MYC NACA NFYA NOTCH3 OAZ2 OSBPL1A PDGFRB PDLIM1 PGBD1 PIP4P2 PLEKHH3 POSTN PPP1R12A PTMA RERGL RGS16 ROCK1 RPL10 RPL12 RPL3 RPL35 RPL8 RPLP1 RPS2 RPS3A SBSPON SEC61G SEPTIN4 SEPTIN7 SERPINH1 SERPINI1 SH3BP4 SLIT3 SPARC STING1 STXBP2 TINAGL1 TM4SF1 TMCC3 TPD52 TPM2 VIM ZNF333 ZNF514
Column: 13059_2021_2590_MOESM8_ESM.xlsx-Mesangium_-_pericytes-GeneName
Caption: and CAV2, which were among the top differentially expressed genes in this subcluster (Table S**4**)  Additional file 8: Table S4 Results of differential expression tests for kidney data

Genes (100): APP ATP5F1C ATP5IF1 BCAM BEX1 BEX2 BSG BST2 CADM1 CALM2 CCNI CD24 CDC42 CITED2 CLTA COX7C CRABP2 CXXC5 DAPL1 DDAH2 DNAJB6 DUSP1 EIF3A EIF3M EIF5 EPCAM FSCN1 GADD45A GAPDH GPC3 H3-3A HES1 HINT1 HMGB1 HMGN1 HNRNPC HNRNPD HNRNPR HOXA10 HSP90AA1 HSPA1A HSPA8 HSPD1 ID1 ID4 IGFBP2 ITM2C KRT18 KTN1 LTAP1 LYPD1 MARCKSL1 MMP23B MT-CO1 NDUFA5 NDUFV2 NNAT NUCLEOLIN OCIAD2 ODC1 PABPN1 PAX2 PAX8 PCBD1 PEBP1 PEG10 PKM PNRC1 PRDX2 PRXL2A PSMA7 PTOV1 RAC1 RBM8A RCN2 RPS21 RPSA SET SFPQ SINHCAF SKP1 SLC25A3 SON SPINT2 SRP14 SRSF5 SRSF9 STMN1 TCF21 TMEM100 TUBA1A UBE2I VDAC2 WSB1 WT1 YBX1 YBX3 YWHAB YWHAE ZNF503
Column: 13059_2021_2590_MOESM8_ESM.xlsx-Doublets-GeneName
Caption: and CAV2, which were among the top differentially expressed genes in this subcluster (Table S**4**)  Additional file 8: Table S4 Results of differential expression tests for kidney data

Genes (99): AKAP12 ANP32B ARGLU1 ATP1B3 ATP2B1 CDC6 CDCA7 CENPK CENPU CHAF1A CKLF CLSPN COL1A1 CYP1B1 DCN DEK DPP6 DUT EMILIN1 ENPP1 FST GAPDH GGH GINS2 GMNN GPC3 H2AZ1 HELLS HMGB1 HMGB2 HMGN2 IFITM2 IGFBP5 ITM2A KNOP1 LEPROT LGALS1 LUC7L3 MCL1 MCM3 MCM5 MOXD1 MT-ATP6 MT-CO1 MT-CO2 MT-CO3 MT-CYB MT-ND1 MT-ND2 MT-ND4 MT-ND5 NASP NCAM1 NKAIN4 NTM NUCKS1 NUCLEOLIN NUDT1 OLFML3 ORC6 PARP1 PCLAF PCNA PCOLCE PHGDH PRDX2 PRKDC PSIP1 PTMA PTN RANBP1 RARRES2 RFC1 RMI2 RNASEH2A RPA3 SEC62 SFRP1 SMC1A SMC2 SNRPD1 STMN1 SULT1E1 TCF21 TK1 TMEM106C TMEM97 TMSB15A TNC TSPAN4 TUBA1B TUBB TYMS UBE2T UFD1 UHRF1 VCAN YBX1 ZWINT
Column: 13059_2021_2590_MOESM8_ESM.xlsx-Stressed_IC-GeneName
Caption: and CAV2, which were among the top differentially expressed genes in this subcluster (Table S**4**)  Additional file 8: Table S4 Results of differential expression tests for kidney data

Paper: PMC8751334
